Paper: PMC6557840 (part 5 of 7)
Gene lists read by software from the paper's tables and supplementary files (Rummagene). Names were converted to human gene symbols, whatever the organism studied; row order is not kept.

Column: 41598_2019_44924_MOESM2_ESM.xlsx-Not_Protected_Day_of_Treatment-GeneSymbol
Caption: baseline gene expression values were unavailable and were imputed in a gender-specific manner (Fig. S**1**)  Supplementary Dataset 1
Genes (2237): APBB1, GPX7, PSMA1, NOPCHAP1, ZFYVE9, LIMD1, ABHD3, RPL23A, PSMC6, MDH1, ARL6IP6, CFLAR, ITPRIPL2, PHLPP2, MTMR6, PRDX3, VAMP3, CLC, LACTB, DNAAF9, UBE2D3, SSH1, RTP4, SORT1, CACNB4, MX2, RAB39A, LRRC4, CGGBP1, IP6K1, NOAZFP, PDE8A, ISG20, SIRPB2, HARS2, PI4K2B, STK10, DPM1, USP33, SCAPER, SUDS3, KAT5, SPAST, CNTLN, PLEKHM3, ZBP1, RNF170, CD38, NDUFA2, SMG6, TRIO, MARF1, TLK1, ECT2, AK5, CCT2, ELAPOR1, MTSS1, ADGRE3, MGA, MR1, GTPBP1, TTC5, CPSF7, PRF1, PHTF1, SBF2, LRPPRC, CBL, IKZF3, ACACA, TIPRL, DGLUCY, ATP1B3, PAFAH1B2, ABCA1, CTNNA1, BRD1, TIGD7, ZNF281, SIN3A, FYN, S100A4, BUD31, OSTF1, FOXJ3, CLUH, MKRN1, UBXN2B, ABAT, KLRK1, GALNT3, SNW1, TSNAX, ACP6, AFDN, LMAN2, SMYD4, CKLF, SARAF, EDEM2, ARID2, ZC3H12D, MOSPD1, KLF13, MAP3K8, DISP1, ACSL4, ABL1, ATP11C, OAS2, MPI, LRRN3, LRIF1, ORMDL2, KLF9, NFIL3, ZNF253, SLC9A9, IVNS1ABP, CCNL1, PPM1B, TAF13, MORF4L1, CSNK2A2, DEGS1, PCNX2, ATP1A1, RBM23, YIPF5, DNMT3A, PLEK, TIMM10, MRPL33, OGFR, CCT5, PITPNC1, PRKCH, HERC5, TET1, TMEM33, CYRIB, CHD6, PDE7A, SRGN, DGKZ, TNFAIP6, EID1, THEM4, RNF145, PPP1R12B, PGAP1, SIRPA, SCO2, KICS2, AMZ2, PVR, ITM2B, CNNM2, STAG2, USP24, PGGT1B, USO1, IKBKB, PHF20L1, KAT6B, AP1S2, SVBP, MVB12B, RAB8B, HLA-DPA1, PARP8, WWP1, PRDM2, POLI, HSP90AA1, SVIL, SAMD3, AUP1, TWF1, DCHS1, MOB1A, SLC4A7, PEX3, TMEM50B, FCMR, RNFT1, NOL4L, CLIC1, OBSCN, UCK2, TPM3, MCCC1, HLA-DMA, DYNLL1, SH3GLB1, TBK1, RILP, SEC22B, TPRKB, GTF2E1, WDR91, SLC35A5, DBP, DNM2, APOBEC3B, CYB5R4, ARAP2, CERK, COPB2, IL24, MYD88, RNF149, LYPLA1, DYRK2, ZNF350, PPM1H, CDHR3, RPL28, FOXK1, ILF3, AP3S1, SHISA5, LYRM1, CYREN, RGPD5, JARID2, RHOU, RTL5, NPIPA1, FCGR2A, DDX60, TMEM123, PCNT, HLA-G, LSM1, LIX1L, SEC62, CYCS, URB1, TIMM10B, KLRD1, NFX1, ZNFX1, CHMP5, RALB, ZNF717, RPAP2, ANKRD22, OXNAD1, MED12L, PHF12, RIPK2, SAMD4A, ANXA3, PARP6, HLA-A, NUP160, DNAJA1, P2RY13, SP110, MIPEP, CCRL2, PATZ1, KIAA0319, GRB2, PARP16, FAM32A, PTGES3, PPP1R13B, SHPRH, HNRNPUL2, CDC123, MTMR12, NPIPB5, JADE1, TSHZ1, RUBCNL, KDM5C, ZBED11, ATP5F1C, AKR1B1, SLFN12L, IDO1, FAF1, ARLN, ZNF43, ATP6AP2, IFI44, CCT3, IRF7, NCOR2, GLS, SCYL3, STRBP, ATRN, MIER1, ATP2B1, PSME2, CRNKL1, CLEC7A, NR3C2, SPEN, VIPR1, RSAD2, SPTBN1, PSMA4, HMBOX1, S100A12, AMPD3, CXCL10, PER1, XPC, VTI1B, SLC16A6, PCMTD2, GOLGA8A, SERINC1, TRIM25, KLHL3, TIMM17A, TGIF1, FBXO32, SYT2, RENBP, TAF7, PLA2G4A, RHOT1, DNAJC25-GNG10, DAD1, CEBPD, SEPTIN9, TMEM184B, MAT2B, CTSW, CDC42SE2, MTMR11, MANF, PLEKHO1, APOL1, NISCH, KDM2B, SLC24A1, RNF19B, FIG4, SDE2, SLC60A2, TSPAN14, RMI2, SIAH2, CTSC, SCFD1, CD163, GLRX5, SIDT1, CR2, DGKG, HLCS, SNAP23, CRTC3, SLC2A3, CNIH4, NFKBIZ, TMX1, MFAP1, ACSL3, ZNF41, SLK, ST3GAL6, ATP6V1E1, LAMTOR1, IK, CDC34, UBR4, BROX, FCGR2C, N4BP2, RCAN3, UBTF, PMM2, TTC3, HLX, NIBAN3, EPB42, CHI3L1, SEL1L3, CDC73, EMC2, KIF5B, UCHL3, GYPA, PPP1R3B, ZNF367, NDUFB6, PDE4B, IGFLR1, PATL1, TIPARP, MDN1, NPTN, SH2D1B, CLYBL, SNX3, ADARB1, AGFG1, GSDMD, PDPR, TMEM167B, GBP6, PSEN1, ABCC5, ITGA5, GSN, SNX10, SLAMF7, GOLGA8B, MOSPD2, CHST7, HLA-DRA, UBE2L6, ZNF831, RAB20, BCR, AUTS2, GTF2B, PUM1, DERL1, BAK1, TAS2R31, TFEC, BPTF, TBC1D7, JMY, PIK3R1, CREBRF, MAP4, SEC61A2, RPL12, RPL9, PGK1, C3orf38, PSENEN, TMEM45B, CAPZA2, KLHL6, PON2, PSTPIP2, IPO9, IFI35, SRPK1, ZNF230, DAPP1, EFCAB7, PTGDR, SLITRK4, IL1B, ABI1, SESTD1, FBXO28, URGCP, SYNRG, FYCO1, SLC25A28, DSE, ELMO1, TMEM126B, SNRPG, WSB2, TSPYL2, ZMIZ2, DTX3L, SNX22, RICTOR, SLC17A5, CUL9, ATP6V0D1, SQOR, RMC1, ESYT1, PLA2G7, KBTBD11, MRC2, DSTYK, CENPI, MNDA, LMTK1, FCN1, IMPA1, LRBA, CHMP3, NBPF8, CEP290, DISC1, ARPC3, BLZF1, CLCN4, GPBP1, IKZF1, CSRNP1, ATP6V0E2, MORC3, FCAR, IRAK2, SMARCC1, CDK5R1, TCF4, HINT3, ZNF783, ARL6IP5, ARL4A, SOCS3, TMEM183A, CYP2R1, GTF2I, STYXL1, CDK2AP1, CD53, ATP10D, SP100, TSC2, SZT2, TMEM204, HSBP1, TFCP2, TBC1D2B, BTBD9, ZNF26, DECR1, CYLD, NCALD, PRDX5, SESN1, WDR27, RHOH, ZNF652, SUN2, LAPTM4A, PSMD10, UBA6, PARP12, C1QBP, SGPP1, PSMD6, RBBP8, APBA2, LEF1, SMIM14, STK3, POLK, SELENOT, ALOX5AP, EPHA1, STOM, SH3YL1, RNF114, SPG7, SUGP2, IRAG1, ITPR1, SKIL, ZNG1F, BTN3A1, CDC26, DUSP16, LATS2, TMEM42, FGR, SSNA1, FAM135A, HSPA8, KIF1B, ARL6IP1, CAD, SRI, AGO2, MIA3, TCL1A, KCNA3, SCARF1, MMP25, PRRC2C, METTL9, FAM111A, TPMT, SDHD, BMS1, GPATCH8, TCAF1, SPATS2L, PLEKHG1, SNTB1, SLC49A3, CDYL, CASP4, GALM, SLU7, ARL5B, SRBD1, AGL, TBC1D30, SYF2, STMN3, DENND1C, ATP2A3, RFTN1, PRRC2A, KDM5B, AP5M1, USP40, FKBP5, VMP1, SAT1, DDIAS, FCER1G, THBD, ERMP1, CTNNAL1, CYP27A1, LIPM, MEF2D, ZFHX3, NPHP3, MICB, OXR1, PHACTR2, NOD2, PSMB8, DIAPH2, FAM241A, BLCAP, TRMU, MCL1, ZNF267, KCMF1, EXOSC2, KIF27, COX5B, TCEANC, RPLP1, BBS2, GTF2IRD2, ITK, UFM1, PREPL, RARS1, DCAF5, MTHFD2, CLEC2B, TRRAP, PYHIN1, RWDD4, MAST4, ARRB1, SCCPDH, ZMAT2, THEMIS2, TOR1A, TLR2, PPP1R3D, EXOC6B, CCDC28A, H2BC18, SNX20, AHNAK, ASAH1, COQ8A, VPS25, TTC39C, FRMD4B, CYBB, MTOR, RAP1B, SOX6, CPSF1, OSGEPL1, TDRD7, FCGR3B, IFIH1, ZFAND6, SLC30A1, GBP4, BST2, VPS51, WDR19, CD4, SLC35E2B, PP2D1, TLCD4, ANPEP, GADD45B, CD2AP, PDK4, TTLL4, LIG4, FRMD8, SFI1, ARHGAP21, TMEM60, WTAP, PLEKHG3, RB1, OAS3, SNIP1, NEXN, EIF4G3, TFG, DIPK1A, ABLIM1, ERI1, ARHGEF9, EIF4E, CSTF2T, TARS1, IFIT3, FOSL2, TMED2, ADM, BCL10, PDIA3, MILR1, RNF157, KCNJ15, NIPSNAP2, RFLNB, SERTAD2, PTPRM, LST1, SPART, DSC1, SEC24D, SMCO4, FLOT1, DUSP5, MBP, PRDM1, HIPK2, TOGARAM1, HERPUD2, ZNF609, MAPK8, GALC, TRABD2A, CMTM3, PCDH12, GYPC, TEP1, TASP1, CACNA2D3, EXOC1, SCML1, SLC20A1, ZNF862, YIPF3, NPC1, NBPF9, ST13, MVP, SDHB, ZNF155, SLC8A1, H4C8, POLB, MIIP, TANGO2, TPCN1, SERF2, TTC12, ZNG1B, MLLT6, TYMP, VSIG1, HELZ2, MBOAT2, PELI1, NINJ2, UGGT2, ATP6V1G1, SAMSN1, DDX31, SLFN13, MCMBP, GCA, TLR4, PARP1, GUK1, AMIGO1, POLE4, ZC3H7B, MMADHC, TMCO1, CTC1, OSER1, ELP1, PLCL1, XRCC4, ACBD6, RAD54L2, MSH3, PACS1, FCGR1A, DET1, FRMD3, GMFG, TRIM21, ZC3H8, VPS26B, GABPB2, EEIG1, HLA-DMB, EVL, JKAMP, TMEM205, MCTP2, CUL1, CNDP2, RUNX2, ARFIP1, KLF12, TNRC6A, CD160, XK, DIS3L2, MARCKS, DYNC1H1, SLC2A13, CGAS, IL1RN, VPS13D, ANKRD36C, SECTM1, TUBA1B, ZBTB5, ZNF600, TNFSF13B, NUP155, MS4A6A, NCOA7, CHD3, RBM18, CAMK4, IL10RB, USF1, TMEM208, TRAF5, KLRC4, IFI44L, PTPRC, PLXND1, PITHD1, PLXDC2, GASK1B, LHX4, CBFA2T2, CASP1, FBXO21, NLRP1, NSUN3, ZNF528, CASP3, GPR65, SKAP1, ASXL1, PBXIP1, FNBP4, ARPC2, PIM1, JAK1, BIN3, ATP5MC3, EIF2AK4, SLC15A3, SULF2, BCL6, HIP1R, PPA1, FTO, MBOAT1, MACF1, RAB11FIP3, PIK3C2B, DEK, EFR3A, MYNN, WARS1, HEATR1, BRAT1, KCNE3, RREB1, CLEC5A, CILK1, TNRC6C, LILRB3, RAB3GAP1, MLXIP, DGKD, RBBP4, SNX25, LANCL1, TMEM252, HEMK2, PRR14L, CREG1, MYLIP, SERPING1, ANKRD17, NLRP12, ATXN2L, THAP6, RNF6, PTCD2, MYO9B, PIGL, DPH3, DHRS9, LDLRAD4, KLF6, STAT4, LSM8, ZNF148, FKBP15, SRRM2, MIMS2, TAMM41, PPM1F, P2RY14, KLF11, RGS1, FBXO7, PALM2AKAP2, MITD1, CERS4, ACBD3, MYO9A, CD300A, SLC16A3, ATP5F1E, GYPB, GATAD2B, ZMYM2, CD300E, DOCK4, PARK7, LRRFIP2, NCAPD2, SCML4, CDAN1, TRIM38, TRIQK, AGO1, IL18R1, CCL3L3, FLNB, ANKRA2, ARPC4, HNRNPLL, NCF1, CHUK, DCPH1, AMDHD2, RAD50, NAGK, PLSCR1, ASPH, SNX14, IFITM2, FUS, ZC3H11A, LONRF1, ABT1, NIPSNAP3A, LRR1, BDP1, STX17, APOL6, MTCH2, PRPS2, DDX46, TRMT2B, NFKBIA, GLIPR2, CIRSR, STARD3NL, TRIM69, BRK1, AKNA, NABP1, KREMEN1, GNA13, RGPD6, RTF2, SLC22A15, SLC25A26, NMT2, CD36, HSD17B11, VAMP7, MAN2A2, MGAT5, LRRC37B, RTTN, PARP14, ABCB4, REST, NPIPB13, JAK2, RNF146, D2HGDH, EPSTI1, DR1, RECQL, HLA-DPB1, TUT7, ALPK1, TOR1B, UBE2M, SLC71A2, SOCS5, ANKMY1, IFI16, DNAJC16, USP48, STAT2, IFITM3, CEACAM3, DOK6, TARBP1, TRIB1, VPS4B, MPHOSPH9, NECAP1, SRCAP, MPC2, VCL, ZFP36L2, USP1, DPYD, NCAPD3, EIF3I, CDKN2D, GAN, SETBP1, BBX, CALCOCO2, ACER3, TIMCC, NELL2, GIMAP1, GTF3C2, TIPE2, PIK3IP1, IMP3, MYL6, NUP58, MAGT1, BTBD10, NCF2, KIF24, MBD2, TERF2IP, INKA2, TNFAIP2, GSTO1, CDC50A, TMC6, VASP, PLCG2, AIM2, RASGRF2, HDGF, SPEF2, UBE2Q1, CSGALNACT1, STAT1, SPPL2A, RASSF1, RPL22, MSRB2, VCF1, ORMDL3, CXCR5, ZNF33B, CDKL1, SHOC2, PRKAR2A, NAT1, PSMD14, PTPN6, EIF4H, HTT, ZBTB40, GGA2, POLH, ENOSF1, SUMO2, DCAF1, TMEM140, BCL2, USP25, RPS9, TMEM59, CAMK1D, NBN, SEC63, RBM5, LAS1L, C9orf78, DERA, PSMB4, YLPM1, ATP6V1D, BLVRA, TRIM5, DNHD1, RIC3, SLC8B1, PKNOX1, RAP2C, H4C15, HERC6, RAB12, LIMK2, GET3, BTN3A2, DHRS3, FYB1, SOD2, FANCA, BLTP1, MPZL2, PPP2R1A, APOBEC3A, HCAR3, GTF2H2C, TC2N, CEP95, MSMO1, PRRG4, ADNP, PPIB, CEP162, AMFR, HMGB1, C21orf91, PHF5A, YBX1, TACC3, PAK1, UGP2, PACS2, MAU2, GEMIN4, PCGF5, PARP15, RAB24, VPS9D1, LTA4H, CLEC1B, LPIN1, SLC23A2, TGFBRAP1, LRRC59, ATP2B4, LAPTM5, CLIC2, AKAP6, HNRNPC, TAF12, PARP10, DCAF8, EPS15L1, FGD4, FMR1, ISCA1, ST6GAL1, RPS6KC1, NBPF15, MXD1, FZD5, TRAPPC6B, SRP54, TVP23B, MSL1, ELF2, KIF23, IFI6, PML, CHD1, CHMP7, NDUFB3, CASK, DYNC2H1, ACSL1, ANXA2, SMARCA4, WDR41, REEP3, ARHGAP32, NUP188, PDIA6, CXCR2, PDCD11, KMT2A, PTGS2, TNFAIP8, ZNF395, SLC31A2, ZDHHC13, JAML, UBL5, TBPL1, HNRNPR, RP2, NIPAL3, PHLDA1, BRD3, PRDM5, MTMR4, ZNF410, IL2RB, OSBPL11, SLC22A4, PHF23, PGM3, RBM14, OMA1, NUMA1, KLHDC4, CTSB, FYTTD1, RAB2B, LPAR6, INPP5B, RAB5IF, EIF3L, TOMM22, MAPK8IP3, EIF2AK2, PRELID1, ANKRD12, NFRKB, CC2D2A, EP400, LAP3, EHBP1, TOM1L2, SMCHD1, ARRDC3, ETS1, HGSNAT, PEDS1, TMLHE, MAVS, CCDC141, LMF1, MED14, NEMP2, TRAPPC9, ARL10, TRIM22, XPO5, ELOA, MAN1A1, SMARCA2, AP1AR, NLRC3, CASP7, FAM177A1, STARD9, STS, PICALM, CYSLTR1, EXOC6, AIF1, STK39, ZZEF1, CCR1, CCDC191, PFKFB2, ZBTB38, CASS4, IFFO2, DHRS12, RAMAC, PTPDC1, FBXO6, CFAP45, FAS, LUC7L, DIAPH1, ANKRD13A, COX7B, H2AC6, XPO1, PPP4C, H3C14, VGLL4, SLC6A8, HEATR5B, HLA-F, CLEC6A, TMEM41A, PPP2CA, CA1, TNFSF10, ZNF275, AMN1, PCTP, IRF2BPL, DNAAF10, KCNJ2, RALGAPA1, MGAT4A, C5orf63, CD59, SLC71A1, FCRL3, SYNE3, BRD4, UBASH3A, TM9SF2, PCSK5, AAK1, ATP8B2, SLC40A1, SKI, RANBP2, DMXL2, TRAF1, LHFPL2, SWT1, MYOF, TIFA, ACTR10, HCAR2, MT-CYB, LPGAT1, CEP19, SLFN12, HARBI1, TTC13, MGAM2, PPM1L, IKZF2, GRAMD1B, GPATCH1, PECAM1, FEM1C, VBP1, PSTK, CMTM6, MYH9, NOP10, IGSF6, TRMT10A, CD93, TMEM219, ATP8B1, FAM120C, MTR, PDPK1, ME2, MLKL, PATJ, CACNA1E, CDIPT, TIMP2, ADAM22, PLAUR, HEG1, C5orf15, CTSZ, DPEP2, MS4A4A, CIBAR1, CACYBP, C1orf21, MXI1, ISG15, PANK2, ZNF780B, THAP1, RBCK1, C1GALT1, ERP27, GNPTAB, GHITM, CARD6, CCT8, BLMH, ANK3, ACSL5, SCRG1, NFATC3, BRMS1, ACACB, MAPKAPK5, IGBP1, SCAP, PITPNM2, PLAC8, FGFR1OP2, CTSA, ANXA11, GOLPH3, TSHZ2, YPEL1, ALAS2, UTP25, GM2A, SLC44A2, DIP2A, MRTFB, ZC3H15, DYNLT1, ZCCHC14, RNF213, TCF20, RNASEL, TAP2, HPS5, TMEM167A, CMPK2, NLRC5, CASP10, BRCA2, CNBP, NT5C3A, ZNG1E, FLVCR1, VPS72, RNF13, SMARCD3, PDK3, DDX21, RBM28, BID, CCZ1, PCMT1, TCF12, CD6, CDR2, SLC25A29, SIPA1L1, TGFBR3, FAM168B, ANKRD36, EPHX2, TTN, PRDX6, LMNB1, PZP, PSMD7, SPTLC1, CDS2, CAPNS2, PRKDC, GIMAP2, ZNF154, WDR33, SUN1, SCIMP, MADD, H4C14, ASPHD2, EPS15, WDR45, EIF4E3, RNF181, DNAH1, FOCAD, ARHGEF40, PIEZO1, FCRL6, CEP104, SMIM15, ANXA5, ARHGEF7, JUNB, DERL2, HACD4, ZNF337, ZNF236, IKZF5, SAMD9, TCP1, PTTG1IP, ABHD13, IRF4, DENND1B, FAM8A1, LIPN, INSYN2B, NSUN4, EIF5B, MEGF6, ZMYM4, H3-3B, ACO1, FES, PRDX1, SPTLC2, SLC25A16, ADAR, LCP1, CAPZA1, TXN, TOP2A, PHACTR1, NDUFA9, ING3, THRA, GTF3C1, SF1, NUDT3, BAZ1A, CCDC88C, RASGEF1B, CCNDBP1, ARSG, SLC38A2, WDPCP, PSMD4, PPP2R5A, FMNL3, RAB10, PIK3AP1, BBS1, SPICE1, GNB4, ATP9B, CA5B, IL15, PTPRO, DSEL, DST, MX1, LEMD3, FAM120B, GNAI3, MS4A7, SELL, XAF1, EPB41L3, NFATC2, FAM91A1, PPP4R2, AKAP5, ETV7, PDCL, NDUFB5, BLOC1S2, A2M, MCTP1, NUCB1, PHF10, FKTN, TASL, MAST3, SNX13, DENND1A, MGRN1, MYL12B, TMEM63A, MSI2, SRP72, CEP85L, CXorf38, ZMYND11, VNN2, CANX, GAS6, PSMB9, MYL12A, MYBL1, QPCT, LITAF, CTSL, STX3, SLC31A1, FERRY3, ARL15, TENT5A, ADAM19, CAMK2G, KBTBD2, ATXN7, ERN1, CBLB, GNS, CEP68, DNA2, SNRNP27, AKAP13, BECN1, CARD16, DNAJB9, NEB, TRANK1, AFF3, TBCD, EIF5A, KCNQ5, GPD2, VWA8, CD79B, SLC27A3, USP13, XYLT1, NPIPB3, IFT56, PHF8, KLRC3, APOL3, RBM12, DCAF11, CYP1B1, GRIN3A, TAGAP, VSIG10, DCUN1D3, PTPRK, BORCS5, PARP9, VDAC3, PABPC1, SCYL2, RAB8A, RPRD2, ABCB1, CENATAC, PLBD1, VCPIP1, C18orf21, SRGAP2B, FLNA, IRF1, CCDC69, TNIK, NTNG2, MARCHF1, MSR1, AP5B1, CDK17, DCUN1D2, ASMTL, GLO1, CNNM4, GNG10, ACOT9, APPL2, TPST2, STRADB, SMAD3, STN1, B3GNT5, EIF2S2, CDC42, DOCK9, VAMP5, BCL2A1, ZMPSTE24, SPTAN1, NETO2, GNPAT, DNAJC7, IRF9, XPNPEP3, SCPEP1, TUBA1C, CCDC7, ZNF407, KCTD7, ITPKB, PID1, TRAF3IP3, HHEX, RNF216, TRERF1, CYFIP2, POMP, EGLN2, TEX10, NDUFA13, KAT2B, RRAGC, COPB1, LRRK1, DNAJA2, PRKCD, ELAPOR2, HADHB, UBE2D1, ALPL, MTF1, ZNF852, RAPGEF1, PLAAT4, IER5, MSRB1, FAM53B, FBXL20, FOXN2, IL11RA, CHD4, FAM153A, RIGI, OAS1, ADAT2, APP, ZNF200, FHIP2A, IRF2, HNRNPF, SLC7A7, DUSP6, CCR2, TLR7, KYNU, CD274, PRKAR1A, ANKRD36B, PRRC2B, TMEM50A, RPS2, NOL9, TANC2, SACM1L, HSPA6, HDAC9, TMC8, TOP3A, ANGPT1, MYEF2, ATG2B, GBP1, PSMB6, DNAJB11, NT5C2, MLH3, KLRC1, ZNF438, NBEA, ZNF398, SUMF2, BTBD1, LMO2, IRS2, PRR5L, MAP4K2, FBXL5, DDIT4, GPN3, GTF3C4, IFIT2, ZBTB20, RBM12B, ALDH1A1, FEZ2, DENND11, GK, FBXW7, MRPL44, ACTR3, ZFYVE26, DDX60L, CD63, ERCC6, MXD3, HLA-C, ATG5, GRAMD1C, CARS2, RNF125, MAPK14, RILPL2, LRRK2, MICU1, KIAA1958, ZNF551, CMTR1, CHCHD2, RASA3, ERV3-1, OTUD7A, PARP11, HACD2, CBX7, HSPD1, TPD52, CTNND1, WDFY1, CRLF3, SUPT6H, CFAP44, MAB21L2, PITRM1, SNX27, ADIPOR1, RNF20, HEMK1, DRC8, ARHGAP35, XRN1, CDKAL1, CD164, PMAIP1, GDI2, TXK, RAB33B, BATF, SETD5, RUNDC3A, MIB1, ASB1, NDUFAF1, LY96, COMMD9, AHSA1, DHX57, HLA-B, AKIRIN2, GBP2, MYO5A, NAB1, PEX2, OSGIN2, ZCCHC9, CHPT1, FLVCR2, FAN1, SLC38A1, HDAC4, MORC2, INO80, CDK5RAP2, EZH1, NSD1, DCAF12, CLEC17A, COL10A1, CD40, ICAM1, EMC7, PGM5, ESR1, SMU1, LAT2, GDE1, CD8B, PDCD1LG2, TIAM1, EMC3, AUH, ZNF875, TRIM58, EML3, TMEM185B, USP15, LTBP3, DMAP1, TMEM165, SLC25A37, IGSF9B, SERINC5, KLRF1, ZNG1A, NCOR1, TAFA2, DNAH6, KPNB1, JAKMIP2, STX12, CFAP298, ALG13, HBP1, IL7R, TXNL1, NDUFV2, APEX1, SEC22C, B4GALT5, NRCAM, ZNF287, SP140, LRG1, RAB32, ATP5F1B, LRCH3, PSMA6, RING1, AQP9, ERMN, SEMA4D, GLG1, NBPF1, GLRX, CDC14B, CBR1, PLEKHA1, NLRC4, CFP, MYO1D, PLCB1, LDLRAP1, SELENBP1, UBA3, TSPAN3, RRP1B, ZNF331, TDG, CIMAP1B, NRAS, NRIP1, MECP2, UBE2E1, PRKCA, LPCAT2, DOCK10, ATG3, MAP2K5, PABPC4, RAB1A, SLFN11, SERPINB1, ULK1, CCR7, TSPAN5, CLEC4D, IFNGR2, SREBF1, HTATIP2, TOP1, NMI, H3C8, MAPK13, SEPHS2, IVD, ABTB3, CTSS, BMX, PI4KA, APOL2, ZC3HAV1, LYZ, CEACAM1, BFAR, LOC102724594, SPOCK2, PLXNA3, LMTK2, NLK, XKR8, CEP120, GEMIN5, ITGAX, NUB1, KIAA0040, COP1, UBE4B, SBNO2, HORMAD1, ZNF891, PRPF40A, OSBPL10, PXYLP1, CALHM6, MAN1C1, DNAJC1, RFK, KRT23, BST1, ACCS, LAMP3, TAF10, MRPL16, FAM114A2, CYTH3, SPRED1, TATDN3, ANGPT2, IFNK, FFAR2, AHCYL2, AFG2A, PTP4A3, ANXA1, GALNT4, SRP19, KARS1, TRAFD1, ZNF24, ZNF117, SAMHD1, FGL2, AKT3, PFKFB4, ASNSD1, HNRNPH2, SLC25A24, CHIC2, CD96, C5, TOP2B, PKD1, SLC39A8, VPS41, GBP5, IFIT1, DDHD2, JADE2, CLEC4A, CASP5, DGCR8, NAA16, MMS19, IFI30, CRYGS, TTPAL, CEP78, NDE1, AMPD2, NPIPB4, PTCH1, PLCG1, EAF1, CD48, NASP, HMGB2, OASL, TBL1X, BIRC2, IFIT5, IFITM1, NUSAP1, DELE1, CBX5, NPC2, ENO2, PTPA, PLEC, TRAPPC4, ALMS1, PASK, ING5, P2RX7, TCTN1, ZCCHC2, TUBGCP6, NCF4, PSMA2, COPS5, REV3L, MEFV, ZBTB4, RFX5, UNC50, PLCB2, ZNF318, SAR1A, UBE2J1, TPM4, GDF11, CHD7, TLR1, ERLIN1, ZNF317, PRPF8, ITPR3, GDF7, LILRA5, NUP210, POM121, GCNT4, LRIG1, GCH1, ZC3H12B, DGKA, WSB1, ABCA5, TM2D3, ARL11, TAP1, TBC1D9, CPEB4, LY9, TLR8, CHD8, POLR3H, PLEKHF2, YPEL2, ATP6V0B, FCGR3A, BACH2, TUBGCP3, HUWE1, ERC1, FECH, SLC4A1, ARID4B, KNL1, MTERF4, GBP3, PLXNA4, POLD3, ITPRID2, OCRL, CCT7, FAR2, TLE3, MAP3K4, HIF1A, PCBD2, C14orf119, USP3, S100A9, POU2F2, AZIN1, TAX1BP1, RELL1, FAR1, ARF1, TMBIM4, ADGRE5, PPP1R16B, ZBTB16, TESPA1, DDX59, PCSK7, TGFBR1, LYN, FCGBP, SAMD9L, P4HTM, UXS1, ADPRS, SCRIB, SNRNP200, OXCT1, CDC40, CHMP2B, PUS3, ZBED4, ST7L, MPRIP, ARSB, SLC26A8, ZNF529, LMO4, H3-3A, CCDC85C, ARAP3, SSB, KMT2D, SDCBP, SEPTIN11, RAB28, FOXP1, HNRNPDL, PSMB3, C9orf72, TBC1D4, B2M, SLC35E3, IDH1, HERC1, ERP44, SELENOK, TCF7, FAM13A, ZNF592, YEATS2, TNRC6B, MROH1, TMED7, HERC2, CUBN, P2RY12, CREM, NAMPT, BACH1, GNG7, CSF2RB, PSMB10, NUAK2, PHF11, IL13RA1, GTF2E2, IGF2BP2, VRK2, INSR, TMOD2, GARRE1, H2BC26, AZI2, SCARB2, BLTP3A, RNF19A, PSME1, COPG2, STX11, ATP6V0E1, CD22, FSIP2, NLE1, SLC66A3, ATP6V1B2, SFT2D1, HNMT, SEPTIN6, ARID1A, DROSHA, PPFIBP2, UBB, NBPF3, TANK, GLUL, H3C6, SPECC1, SAMD12, NFE2L2, KLHL36, OSTM1, COX7A2, TMEM64, UBR1, UTP20, COPE, ATP10A, HLA-E, ANKRD11, CLEC4E, GIMAP4, RIOK3, MAP3K12, STIL, GMFB, SMARCA5
